Source: Rummagene, which extracts columns of genes from supplementary tables. Genes are given as human symbols even where the study used another organism, and not in the table's order.

Genes (26): AIF1 CCR7 CD7 CLDND1 CORO1B CTHRC1 CXCR4 DUSP1 FOS FXYD2 HES4 IL7R KLRB1 KLRG1 LGALS1 MGST3 NSMCE1 OXNAD1 PLAC8 RPL8 RPS15 S100A6 SATB1 SELL TNFAIP3 TSPAN8
Column: CAS-116-2163-s002.pdf-0-ZFP36L2

Genes (14): ACTG1 CCL4 CD52 DDHD1 DDX17 FGFBP2 GAPDH GZMA GZMH HLA-DPA1 HLA-DPB1 HLA-DRB5 PLEK RORA
Column: CAS-116-2163-s002.pdf-1-HLA-DRB1

Genes (323): AAK1 ACAP1 ACAP2 ACTN4 ACTR3 ADGRE5 AHNAK AKAP13 AKAP9 AMD1 ANKRD11 ANKRD12 ANKRD44 ARGLU1 ARHGAP15 ARHGAP30 ARID1B ARPP19 ASH1L ATM ATP1A1 ATP8B2 ATXN1 ATXN7 ATXN7L3B BAZ1A BCL11B BCLAF1 BIRC6 BNIP2 BOD1L1 BRD2 BRD4 BRD7 BTG2 C1orf56 CASP8 CBLB CCDC66 CCNL1 CCSER2 CD164 CD247 CD4 CD44 CD47 CD6 CD69 CD84 CDC25B CDC42SE1 CDK13 CEBPZ CELF2 CEP350 CHD1 CLDND1 CLEC2D CLINT1 CLK1 CNOT1 COQ10B COX19 CRBN CRYBG1 CSDE1 CSGALNACT2 CSNK1A1 CYLD CYTIP DAZAP2 DDHD1 DDX17 DDX21 DDX24 DDX3X DDX3Y DDX46 DDX5 DHX36 DNAJB14 DNMT1 DNTTIP2 EIF2A EIF3A EIF4A1 EIF4E3 EIF4G2 EIF5B ELF2 EMB EML4 ERICH1 ERO1A EVL FAM133B FGD3 FLNA FOXP1 FUS G3BP1 GATA3 GBP2 GIMAP5 GLG1 GLS GNAI3 GOLGA4 GPBP1 GPRIN3 GRK2 GSPT1 GTF2B H2AZ2 HERPUD1 HNRNPA2B1 HNRNPH1 HNRNPH3 HNRNPU HP1BP3 HSPA5 IDS IKZF1 IL2RA IRF1 IRF2BP2 ITGB1 ITGB2 JAK3 KAT6A KDM5A KDSR KIF5B KLF6 KMT2E KPNB1 KRAS KTN1 LARS1 LBR LCP1 LMAN1 LRRFIP1 LUC7L3 MACF1 MACROH2A1 MAP4 MAX MBNL1 MBP MDM4 MED13L MIER1 MKRN1 MPHOSPH8 MPRIP MT-ATP6 MT-CO1 MT-CO2 MT-CO3 MT-CYB MT-ND1 MT-ND2 MT-ND3 MT-ND4 MT-ND5 MYCBP2 N4BP2L2 NAP1L4 NCOA7 NDFIP1 NFE2L2 NFKBIZ NHERF1 NIPBL NKTR NONO NSD3 ODF2L OGA OGT OSBPL8 P2RY10 PABPC1 PAG1 PAPOLA PARP1 PBXIP1 PCMTD1 PCNX1 PCSK7 PDCD4 PELI1 PLEC PNISR PNN POLR2J3 PPIG PPP1R15A PPP2R5C PPP2R5E PRDM2 PRMT2 PRP4K PRPF38B PRPF40A PRRC2C PTBP3 PTEN PTGER4 PTPN2 PTPRC R3HDM2 RAD21 RASGRP1 RASGRP2 RBBP6 RBL2 RBM25 RBM39 RBM4 RBM5 RBMX RCSD1 RFC1 RICTOR RIOK3 RIPOR2 RNF19A RNF213 RNMT RNPS1 RO60 RORA RSBN1 RSBN1L RSRP1 S1PR1 SAMHD1 SCAF11 SELPLG SEPTIN6 SF1 SF3B1 SFPQ SH3BP5 SIGIRR SLC2A3 SLC4A7 SLTM SMARCA5 SMCHD1 SMG1 SNRNP200 SNRNP70 SOCS3 SON SORL1 SPOCK2 SQSTM1 SREK1 SRPK2 SRRM2 SRSF10 SRSF11 SRSF2 SRSF7 STAT1 STAT3 STK17A STK4 SUPT16H SUZ12 SYNE2 SYNRG TAB2 TAGAP TAPBP TBC1D10C TC2N TCF25 THOC2 THRAP3 THUMPD1 TIAL1 TLK1 TLN1 TM9SF3 TMOD3 TNRC6B TPR TRIM59 TSHZ2 TSPAN14 TTC3 TUT4 UBE2K UQCRC2 USP15 USP16 USP34 UTRN VAPA VMP1 VPS13C VPS4B WAC WDR43 WDR82 WIPF1 WNK1 WTAP XRN2 YPEL5 ZC3H13 ZC3HAV1 ZFP36 ZFP36L1 ZNF207 ZNF292 ZNF365 ZNF644 ZRANB2
Column: CAS-116-2163-s001.docx-0-Supplemental_Table_S1_1

Paper: PMC12317392
